Paper: PMC9664638
Source: Rummagene, which extracts columns of genes from supplementary tables. Genes are given as human symbols even where the study used another organism, and not in the table's order.

Column: 13148_2022_1362_MOESM1_ESM.xlsx-Table_S9_DMPs_genomic_features-UCSC_RefGene_Name
Caption: Since the DNA methylation signature varies according to tissues and cell types [**1**]  Additional file 1: Table S1. T-LGL patient data. Table S2. Benign samples. Table S3. Sample overview. Table S4. Primer sequences and CpGs used in pyrosequencing. Table S5. CpGs validated by pyrosequencing. Table S6. Pearson correlation of results of bisulfite sequencing and methylation array data. Table S7. Chromatin states—description. Table S8. Taqman probes used in qPCR. Table S9. Differentially methylated probes and genomic features. Table S10. Differentially hypermethylated genes. Table S11. Differentially hypomethylated genes. Table S12. Differentially methylated regions. Table S13. Gene ontology analysis for TSS200 or 5’UTR of hypermethylated genes identified in Table S10. Table S14. Gene ontology analysis for TSS200 or 5’UTR of hypomethylated genes identified in Table S11. Table S15. Gene ontology analysis for enhancers of hypermethylated genes identified in Table S10. Table S16. Gene ontology analysis for enhancers of hypomethylated genes identified in Table S11. Table S17. Chromatin states. Table S18. Pyrosequencing—raw data. Table S19. Sequential Samples—raw data
Genes (1092): ARMC3, SEC24C, FNIP2, RARA, HOXB2, PPFIBP1, ZSCAN1, GATA5, KIF17, CLMP, GBX2, RHOH, LDLR, BARHL2, TBXT, UST, SLA2, HELT, DSEL, LEMD3, SIRPD, TRIOBP, RALGAPA2, LMTK3, STARD3NL, SARAF, PPP2R5A, DGKA, PRDM11, TCF7, HOPX, MAST3, MAN1C1, NSD2, ZSCAN18, ARHGAP24, PIK3CD, ZNF667, PTGFRN, KCNA4, ZNF704, CRY2, CSMD1, GIMAP5, CXCR2, METRNL, SEMA4B, MAGI2, AKT3, ZIC4, TUB, CD5, PSMD13, DPF3, MTSS2, NRXN1, HS3ST6, NKX6-2, EEF1A2, IQCN, MEOX2, PELI2, SPATA31E1, PTPRN2, GRAP2, SLC25A46, CMYA5, KCNA2, DGKZ, PRDM13, NT5E, WNT5A, IRX4, NYNRIN, CPLX1, SPMIP5, COX6B2, POU2F1, EXPH5, FBXL7, ALDH1A3, KCNB1, DEGS1, S100A5, RNF208, DHCR24, CPNE2, SLITRK3, CADPS2, HCRTR2, COL4A2, MAD1L1, DDX46, PASK, SQSTM1, GALNT17, KCNK2, IGSF11, DUSP2, GRHPR, TLK1, SLC12A6, SIRPB2, RNF180, ITGA6, SMAD3, TNNC2, TNF, TRABD2A, FOXG1, IRF8, SPTBN4, PCDH8, SLC6A3, OPCML, PRSS12, ANXA1, CDH11, HECTD1, AEN, IL10, FCRL3, SLITRK5, HK2, MBOAT4, INTU, ANKH, PHLDA3, NGF, HTR6, FAR2, WWOX, GLIS3, NOS1, ADAMTS12, RGS10, MAL, NEUROG1, POM121L2, LRFN5, SYNE1, GNG4, MIDEAS, JPH4, FAM53C, IL18RAP, TRAK1, SLC38A3, RGL3, RERE, AHSP, CELF4, COMT, EXOG, TNXB, ADGRL2, HTRA1, CACNB4, CRACR2B, LITAF, ITGA5, BCL3, KCNJ12, TTC9, BTBD3, NAPB, SULT4A1, TAOK3, FXYD2, NCKAP5, SNUPN, SPEF2, PRKCE, ZNRF1, SCAND3, SPOCK3, ST7, CYRIA, TCF7L2, CABP7, SAMD12, HK1, NELFB, KCNK12, CSF2, CHL1, RASA3, MYH7B, ORAI2, AGO3, ZNF805, DTX1, C12orf75, CD7, TRPS1, AFAP1, TGFBR3, UBAC2, BTG2, SCGB3A1, NTSR1, PIEZO1, EFS, RPTOR, CBX6, NLRP3, UPK3A, SKI, ZC3HAV1, RASAL1, SLC9A1, ADSL, TRIP13, HIVEP2, GRK5, TSBP1, GLS2, LAIR2, KIRREL1, DMTN, HNRNPLL, HLA-E, ITPKB, PITX1, CHST8, EPS8, VAV2, PBX4, BNC2, SIRPG, ATXN7L1, GABRA5, ATG9B, RXFP3, ARL8B, RABGAP1L, ATP2B4, INTS1, ABCG1, ILDR2, PANK4, GDF6, ADORA2A, MLLT10, GJA5, RCSD1, CRYL1, NR1D1, FAM131C, TNFRSF11B, NFATC1, SLC17A3, TMEM177, PATJ, NDUFS4, ELOF1, CHD7, RIPK2, ADGRA1, PPP6R2, ZNRF3, USP10, ALOX5, SLC13A5, KHDRBS2, ITM2C, INPP4A, HOXD3, FGF8, TCF15, ENPP1, PCDH10, GPM6A, LMF1, ARID5B, SPRY2, HECA, TNRC6B, AFF1, LMO2, ADGB, SREBF1, NR3C1, F7, MEIOB, ZEB2, LPCAT1, HLA-DMA, FOXF2, DTNA, TFAP2B, TECPR1, SLC25A25, SLC6A15, RASSF5, BACH2, ADAMTS16, KLHL36, ETS1, HM13, NCK2, PLEKHF1, FAIM, PTPRA, CCDC57, PARD3B, R3HDM4, CSF2RB, LAT2, NOVA1, RBMS1, RAB11FIP1, SNX8, MBP, DYNLRB1, TANC2, ETV3, FRMD4A, OXNAD1, OTX1, FAM43B, FOXB1, TOX, THEMIS, MAML2, MAZ, TGFB1, RHOBTB2, SPOCK2, BNIP3, KCNJ3, BICDL1, CCDC88C, FYN, FAM20C, KCNS2, SIM1, CIART, SUN1, PPP1R14A, KCNC3, HOXD9, DCC, ETS2, OTX2, CCSER1, GATAD2B, ANKMY1, CLCN7, CD248, CILP2, MICAL3, CCND2, FOXK1, WNT2B, GAS7, KIF12, SLC44A1, GALNT16, MPZL2, IMMP2L, ATG5, ZNF311, ISL2, SORCS2, SARM1, CD74, ADCY10, CHD1L, DOCK7, FCGRT, MEGF9, MIA2, GALNT9, RAP1GAP2, SLC18A2, PRKCZ, VAMP1, PLXND1, CNGB1, ZYG11A, USP36, ANO1, RIMS2, SMTNL2, SSBP2, BORCS5, NRG1, DOCK9, PLXDC1, VPS37B, HIVEP1, GRM5, LYRM9, CHMP7, RORC, MICOS10, TRIM27, KCNQ1, FGFR1, TMIGD2, PHTF2, IL23A, CMIP, FOXI2, PLPPR5, RIIAD1, SPRY4, UPP1, PRKAR1B, TFAP2A, DNMBP, SLC34A2, HYDIN, CLNK, PHYHIPL, IL17D, VRK2, NFIX, PCID2, ABHD8, GATA6, SHISA7, ASF1A, UNKL, SCARB2, SLC10A1, KCNAB3, ANO3, CPVL, MBTPS1, FOXO3, SPIB, SRSF3, CHGA, ARHGAP32, KCNA7, PDE4A, GDF7, CAMK2G, ASB1, SYNDIG1, MACROD2, EHF, FAM171A2, ADAMTS1, AADAT, GML, PTK7, NETO2, COL14A1, TMEM171, ITGAE, ARNT, BCL11B, RFC2, LAPTM5, TENT5C, NDRG2, SRC, TRPV3, SLAMF1, PCLO, MYO10, F12, GULP1, GALNT2, SPATA2L, C1QL1, LUC7L2, MYO1C, HSD17B4, ASCL2, ELFN1, NPFFR1, SLC35E4, TRAPPC3, MTSS1, KCNJ1, SOX11, RPS6KA1, SSTR2, JAZF1, GDF10, ZNF541, NDE1, ANKFY1, IGFBP3, PAIP2B, GPBP1L1, IGSF21, TP63, RIPOR2, ZFAT, SEMA7A, MATK, PAPLN, HLA-DPA1, RDH5, PHF21B, LTB, LRRC4C, SIX1, EMB, DNMT3A, UNC80, LAMP5, ADAM28, PLK5, LYPD6B, RBKS, RASGRF2, TANC1, PROM1, TPPP, DNMT1, SH2B2, SOX8, ISL1, COLGALT2, GSAP, TCF12, NCAM2, CASR, SNED1, MXRA7, SMIM3, INPP5A, HNRNPL, GGH, NOL4, HOXC13, FBLN5, RCAN3, OTP, GFRA4, AIRE, SCMH1, GALR1, LRIG1, EP400, UBE2W, STK24, HELZ2, AMOTL1, ZNF804A, HTR7, DNAH9, MYLIP, CYTH3, MFGE8, ZBTB17, TIPARP, SYNPO2, GNPDA1, CASKIN2, FAM107B, POU4F2, WIPF1, SPATA6L, ZIC5, TTN, NLGN1, STAC2, ZCCHC14, EPHA3, COQ2, THAP4, PRSS35, TTYH1, NUAK1, IRF7, IL21, ENTR1, PTPRN, MMP15, MME, NPY1R, ADAM19, ZBTB16, KDF1, TNR, TTC38, CDON, CISH, ITGA1, SYT10, SCT, DMBT1, TLX3, ACVR1C, ZNF334, ZNF512B, TUT4, MEIS1, ROBO1, TERT, ADCY5, RBP7, NOTCH4, BCL9L, PHPT1, LPCAT4, CARD11, ZFP41, OSBPL3, SLF2, SLC15A4, BDNF, EPB41L3, IQGAP2, LILRB1, HLA-DQA1, RARG, RELN, TC2N, ROBO2, FBXL17, SLC25A42, TGFB2, HPCAL1, PRMT8, SEMA5A, IGFBP5, TMEM245, CALCB, CPLX2, EPHA5, NTM, SLC39A11, ADAMTS20, LEPR, GTF2IRD1, HOXA2, PGGHG, VANGL1, COMP, LAMB3, CACNG3, CCNG2, EXT1, STAT3, APOLD1, RPS6KA2, HTT, DENND3, MLXIP, TENT5B, MVD, EDIL3, UNC5C, FRS3, CD28, RHOU, RGS12, LTBP4, GRHL2, BRINP3, FYCO1, TRAM1L1, SH3PXD2A, VWA5B1, CLIC5, GGA3, LCK, SLC5A7, B3GNT9, CLDN7, IGDCC4, FIGN, ABCC1, CYP26C1, NELL2, CCDC106, SECTM1, AKAP6, SKIDA1, FLT3LG, SRM, PGLYRP2, HOXC4, NAB1, FBLL1, LHFPL4, NDUFV2, CD53, USP28, MICAL2, MAFA, ZNF285, UXS1, NKD1, OCA2, SYNRG, CSGALNACT1, RAPGEF1, GIMAP7, DKK1, RASGEF1A, SLC43A2, IQSEC1, C5orf52, MAML3, SERPINB9, PEAK1, MPRIP, MPI, SLC7A10, MFAP2, TRIM69, GSC2, NEBL, CRB2, CLYBL, LRFN3, RUNX3, RAX, SOX17, ALX1, CYP24A1, SQLE, TAMALIN, P2RX7, ATP11A, CCN2, CALN1, HIP1, SPEN, SYT15, FLRT2, CATSPERB, ACAP3, POLG, CPT1A, NSUN7, SH2D3A, MBNL2, ETFB, GATA3, NXPH4, GLRB, SESN1, NPTX2, SIM2, SORBS2, PIGN, BCAT1, QTMAN, PRDM1, LAMC2, MTMR11, RNF145, RAB11FIP2, TTBK2, GALNT13, UBR4, CCDC85A, ACTN1, GNMT, DBX2, ACOT7, HOXA7, MYO15B, TRAF5, IPCEF1, ANKS6, EFNB2, LBH, ABCC3, LHX5, MAEA, PPM1H, DCLK1, B3GALT4, CLN3, KCNIP4, DECR1, AXIN2, IL1RN, TMEM145, CNRIP1, MGAT5, HCN1, NCOR2, ZCCHC4, C11orf58, RGS6, DLG2, IRX6, HIVEP3, SPTSSB, SHISA6, SND1, TBX1, WDR89, DOT1L, IGFBP6, ITPKA, PLK3, TMOD1, HLA-DPB1, S1PR1, SLC24A1, ZFPM1, CRBN, MOB1B, ANKRD44, NECTIN3, PLEKHG5, HFE, LIMK2, ULK3, PACC1, ICAM5, FGR, TGFBR2, LRRC20, HIC1, VPS13D, GPC6, DHRS9, RIN3, SLFN5, CTNNA2, PIGS, PSMB9, FITM1, SLC6A1, KCNK5, PPP6C, KLF13, RBM24, HIPK2, SULF2, TRIB2, CABLES1, DACH1, PNMA8B, HHEX, ZNF610, PYHIN1, KCNN1, ZYX, FAM117A, CRLF3, UGT8, BPHL, MFAP3L, PAX9, TRIO, AIFM3, GRAMD1A, ARHGAP10, BMP7, PBX3, MDK, ACSF3, ENTPD4, TCEA1, TNFAIP8, TRAF3IP2, TRAF2, UNC5A, ARHGEF4, NUDT3, PTDSS1, NUMBL, FOXP1, MEIOC, TESPA1, GABRA2, EGLN3, ESCO1, SEZ6, LYN, TFPI2, LRRC8A, RUNX1, TMEM63A, POMGNT2, C1QTNF12, DAB2IP, ARHGEF10, SALL3, PLOD2, TRERF1, PLCG1, PTPN5, ITGA8, SLC68A1, TPST2, TLX2, FZD10, CHST11, TRIM47, CBLN2, DTNBP1, CNP, CHODL, ACTA1, SNCA, TXK, IFT140, DRAM1, ADAT1, FBXO2, IKZF4, POU5F1B, IL5RA, WDR82, TRMO, SPINT2, CD300LB, C8orf48, KCTD10, BIRC2, GSTP1, KIF21B, ARMH1, TMEM65, TTC39C, MCC, IGF1R, FAM53B, CELSR3, CUX1, GRK7, SRCIN1, GNA13, ABLIM1, ZNF276, PCDH20, EGLN2, TREM1, BACE2, NR1H3, CD44, GREB1L, TBC1D10A, USP44, N4BP2L1, RAD21L1, ARID3A, SFT2D1, UNC5D, GRPEL2, BCL11A, ZMIZ1, SOX30, CTBP2, CASS4, GBP6, MGP, CD55, CDK5R1, SYNJ2, LRP2, KCNIP3, ADGRA3, ELOVL2, SEMA3C, RGS19, CARMIL1, KDM2B, DUSP5, SLC27A3, FCMR, ARID4B, WDR26, PKIG, GNAI1, WHRN, SASH1, PLCH1, USP3, ZNF385A, GARIN3, FGD4, NSMCE1, EPHX3, ADRA1D, CHST13, CX3CR1, LMO3, STX18, LYZ, DPP10, STIM1, HOXB7, LHX6, LAMA3, IRX1, SH3BP5, SPIDR, SLC24A4, TBL1XR1, UGP2, THEM4, PAM, UNCX, CELF2, NOSIP, PIP5K1C, ACSL6, PROX1, VANGL2, ADGRG1, NXPH1, AFF3, PITPNC1, CDH8, SLFN13, NOX3, SORL1, ADCY6, KLRD1, KCNAB1, MGAT4A, FHIT, GALNTL6, LSG1, ADGRE1, OSBPL10, LRRC8C, FEZF2, MSI2, CLINT1, DIP2C, SCARF2, PHRF1, NBEA, MGRN1, C1orf21, MCF2L, CACNG8, FBLN7, NFKBID, UBALD2, FLOT1, MLPH, CNTN5, GRID2, DENND2B, ATAD1, SOX21, SCUBE2, CAPZB, RESF1, CXCR5, JARID2, SLC17A9, CEACAM1, KCNA6, UTF1, FMNL1, GCSAM, PDGFD, SLC37A1, TP53INP1, SKOR1, EEIG1, RNF170, TRIM67, CHSY1, HDAC4, PRKCA, ATP1A1, RIC1, HMGB1, ATP10A, F2R, ZNF486, EBF3, RBFOX1, PRMT2, HAS3, GRM7, MKX, NXPH3, SNX18, SMIM7, RASSF2, RFFL, ARHGAP26, SYT1, CASZ1, TNFRSF9, SPART, ATP6V0A4, RPS6KL1, APBB1, PDE4B

Column: 13148_2022_1362_MOESM1_ESM.xlsx-Table_S10_Hypermethylated_genes-UCSC_RefGene_Name
Genes (245): CARD11, NOVA1, BCL9L, INTU, SEMA5A, KCNIP4, F2R, ARMH1, MEIS1, TRAK1, SYNDIG1, ASCL2, NBEA, GNG4, SH3BP5, GDF7, ZC3HAV1, LRFN3, GALNT17, PIK3CD, NCK2, SALL3, RBFOX1, F7, CCDC106, GBP6, KCNQ1, SLC6A1, TRIM67, FBXL7, ATP10A, FZD10, STK24, LAMA3, SYT10, EGLN3, MAD1L1, CABP7, CXCR5, SLC12A6, TRAM1L1, CLDN7, WDR82, SNCA, LEPR, ISL1, ANKFY1, TMC8, ADORA2A, RXFP3, GIMAP7, USP44, GALNT9, MAEA, FYCO1, HIVEP2, GABRA2, TRIM69, MEIOB, PLEKHG5, LY86, TRIOBP, SLC34A2, TXK, SLFN5, IL5RA, RARA, ALX1, CCSER1, NKX6-2, ASB1, ADGRL2, ISL2, PTPRN2, NOSIP, GRID2, DTX1, EPHA3, IRX1, SPIB, TTC9, RGS10, SLC7A10, CD5, ADAMTS1, TNF, ROBO1, KCNS2, PRSS12, MEF2B, UGT8, PANK4, RHOU, TNFRSF25, CISH, PRKCZ, TNR, ARHGAP24, KCNAB3, KCNA4, BACE2, GLRB, PRAC2, PCLO, SQSTM1, PTPN5, CD7, GTF2IRD1, BCL11B, MGAT4A, SOX11, LBH, PASK, LTB, OTX2, ADAMTS20, SLC9A1, MGRN1, CD248, TRIP13, SPOCK2, DGKA, FOXG1, KLF13, RASSF5, S1PR1, CXCR6, IL18RAP, TNFAIP8, CNTN5, DPP10, ZSCAN18, PRDM16, LEF1, ABLIM1, EP400, UBAC2, HFE, RUSC1, RIMS2, GPR183, VANGL2, LAMP5, FLOT1, GABRA5, ANKH, ITGA5, HLA-E, RCAN3, TERT, GALNTL6, TMC6, TESPA1, ADGRA1, IL23A, SUN1, ZNF285, FEZF2, FBLN5, HAS3, CASZ1, PRDM1, CSMD1, TCF7, CIRBP, ZNF512B, RPTOR, IFT140, SPTBN4, SLAMF1, LTBP4, FOXP1, NCAM2, PLK5, VPS13D, PGGHG, TNRC6B, TTC39C, SEMA3C, TCF15, COQ2, ANKRD44, HOXD9, GULP1, SLC6A15, IRX2, SMAD3, UNC5D, NXPH3, TMEM63A, THAP4, PLK3, BAALC, TRAF3IP2, CACNG8, RHOH, FCMR, TPPP, SRCIN1, UTF1, GLS2, BASP1, SERPINB9, MAFA, LILRB1, GPR171, DCLK1, SYT15, HDAC4, MED12L, RASGRF2, NPTX2, TMEM171, CHL1, EEIG1, IRX4, ADAMTS16, CD28, THEMIS, SCT, SIM2, CRB2, LCK, RESF1, MKX, ADCY5, SPEF2, R3HDM4, BMP7, UBALD2, LRRC8C, DPF3, SULF2, SORL1, PRAC1, RASSF2, DNMT3A, CTNNA2, SKI, RGL3, FLRT2, BORCS8-MEF2B, DCC, FGF8, GATA5

Column: 13148_2022_1362_MOESM1_ESM.xlsx-Table_S11_Hypomethylated_genes-UCSC_RefGene_Name
Genes (85): SLC15A4, CARMIL1, HLA-DPB1, RPS6KA1, HTRA1, ACOT7, MAST3, LPCAT1, JARID2, IL10, TOX, IQSEC1, ZEB2, MIA2, MGP, TNFRSF9, ITM2C, ADAM28, BACH2, CPT1A, ARHGAP32, TRPS1, NCOR2, PACC1, HFE, ADGRE1, RASA3, NELL2, ITGA6, P2RX7, SPRY2, MBP, LITAF, RUNX3, ZFAT, NR3C1, CD300LB, PDE4A, RIN3, CATSPERB, WWOX, TSBP1, RASGEF1A, HLA-DMA, FGR, FGD4, MAN1C1, FGFR1, TAMALIN, RUNX1, SQLE, PRKCA, DOCK7, MAML3, HOXB2, SLFN13, KCNA2, SLC17A9, ITGA1, SFT2D1, CHSY1, TRAPPC3, STAT3, NOTCH4, DMBT1, SNX18, CSF2RB, HIVEP3, PATJ, PAM, FAM53C, GALNT2, SOX30, FXYD2, RFC2, FAM53B, GSTP1, CRYL1, DENND3, ARID3A, RGS6, DGKZ, ZNF385A, ANGPTL1, SIRPD

Column: 13148_2022_1362_MOESM1_ESM.xlsx-Table_S12_DMRs-overlapping_genes
Genes (563): CITED2, RALYL, ATP6V1H, CTNNA2, HACD3, SLC5A7, PAXBP1, STAC2, RGL3, HPCAL1, CREBRF, CDK4, ZNF335, H4C5, MACF1, CIDEA, ZMPSTE24, SPEF2, GANAB, AHNAK2, LDLRAP1, RASGEF1B, LPXN, KLF12, ABCG1, COL23A1, PPP1CA, MATR3, MNX1, HSPB1, ACLY, NOTCH4, RCAN3, MIEF1, HIVEP3, CHMP2A, GATA5, SAMD11, PRMT8, CXCR5, SOX6, KLC2, GALNT13, ZNF24, STN1, RASAL1, ZHX2, PPP1R18, MEF2A, IL23A, PANK4, LRFN3, CENPU, B3GALT4, DCP2, CCDC106, NSG1, KDM2A, RERE, THAP4, AIDA, RIN3, ZACN, RFC2, YPEL5, SLC25A17, EIF4E2, LDB1, HOOK1, RASSF2, C6orf136, PIANP, EYA4, KCNB1, TERT, CREBL2, CEP85, IQCN, HLA-DPA1, CCNA1, CD44, DTX1, TUBB, PDE4A, MIEF2, TSSC4, HPCAL4, ADIPOR2, CD164L2, DNMT3A, TRAM1L1, HNRNPF, JARID2, PSMA5, API5, PIK3R3, ALG11, NUDT22, P2RX7, TIMM22, C1orf115, PHF14, YIF1A, USP1, PEAK1, EIF3F, STARD3, KLF13, BCL11B, CCT7, INSIG2, FOXG1, ATR, SPINT2, SAP18, WBP2, PLEC, HOXA2, MAPKAPK3, NAP1L4, ZBTB9, SKI, COLGALT2, PHAF1, MRTO4, TRABD2A, EEIG1, TRIB1, NR2C2AP, RPL30, TMEM63A, FAIM, AZI2, PLXDC1, TNRC6B, PLCXD2, VRK2, HSD17B8, FKBPL, LMO1, CDH8, GULP1, CCSER1, MRPL33, PLEKHJ1, TTLL6, SMO, RNF181, TRIM27, VWA7, USH1C, EIF6, COL9A3, FHL2, CAMTA1, ITPR3, HSPA9, GLRB, SERPINB9, CDC7, ZNF615, PLEKHG6, ANXA4, RAB6B, NOSIP, SLC35F5, TIMM17A, MYO10, ATIC, FGFRL1, NELL2, MAPRE1, NID1, RALGAPA2, VPS18, PHF21B, SNRNP27, PFKFB4, TOP2B, RUNX3, DCAF7, ATF3, CERS4, DDX50, CASZ1, GSTA4, PSMB3, HAS3, EGLN3, KIF16B, RGS7BP, CAP1, KCNA1, PYROXD1, PACSIN1, CRB2, TCF7, HGS, ENTPD6, METRNL, AKAP8L, EIF3I, PTGFRN, ABCC3, GNG4, NPAS2, WDR26, ADM, GSTO1, DPY30, OTX2, SELENOK, UGT8, LTB, RAP1GAP2, TMEM184C, LYN, XRCC2, ASPM, TTYH1, GNAS, DDHD2, APLF, CRYBA2, PRKCD, PHLDA2, TMEM171, HNRNPLL, MAPK14, CDC23, ZAP70, MIA3, DDX39A, FKBP2, COQ10B, VANGL2, RAD54B, PRRC2A, FLOT1, MLX, SPEN, FRYL, DHX16, MCL1, CNOT2, KCNQ1, VARS2, ARHGAP24, CNOT3, DUSP10, PARP14, SLC6A1, MDC1, RHOU, PLXDC2, LTA, IP6K1, GPSM3, ACO2, MAP3K20, MBP, TIPRL, MKKS, MAPK15, LMAN2, PIK3CD, GNMT, ELF2, LY6G5C, FEZF2, SFT2D1, FAT1, MYD88, DSC3, B3GNT8, TRIM3, NR2E1, ZNF428, HIC1, CUTA, RASSF1, ADGRA1, KDM6B, ITPKA, CXCR2, SFRP5, TNFAIP8, SULF2, HMCES, CISH, PMEPA1, METTL4, GDF7, KCNA2, BLCAP, HR, DAXX, KIAA1191, C1orf21, TMA16, CPT1A, PAM, NDUFAF5, SLC35H1, SLC16A5, DGKA, AMPD2, TPI1, RBM39, GJA3, VAPB, TUT1, BCL2, MKX, IFT46, NTM, MED13L, LCK, YWHAZ, S1PR1, GID4, FUZ, GALNTL6, SRM, FAM241B, GALNT17, SLC17A9, ABR, KCNA4, LDHB, CHST13, ADCY3, RASSF5, COX7A2, DCLK1, TRPS1, GAK, LSG1, TRIM31, MTSS2, TMEM33, PDGFB, RPL27A, DENND3, ZYX, THEMIS, CFAP70, CHGA, ARHGEF37, ITPA, GCDH, FBXW11, PLEKHB2, DMTN, CDK5R1, OR2I1, RHOD, NBEA, MGAT4A, HADHB, B9D1, RNPC3, CDO1, CYP1A1, ZEB2, PTGER4, NXPH1, JAM2, GPC6, ELMO1, TAFA4, CLNK, PRICKLE1, RRAGC, ZNF783, POLR2E, TRIP13, DMKN, KCNC3, NCOR2, ZNF14, SUN1, ADGRB1, IFRD1, RNF39, CD7, PLPP3, DDAH2, RAB11A, PTS, SLFN13, KHDRBS2, FBXO9, PGGHG, ANTXR2, SLC6A15, TLX3, PLEKHG5, KPNA6, ZNF804A, ZFP36L1, PIP5K1C, DAZAP2, RIC8A, RPS6KA1, OSM, H2AJ, WDR82, ATP10A, ARID3A, CSRNP2, PURA, CFAP36, SPOCK3, FRAT1, TNXB, CASC3, TMBIM6, RGS10, IMP3, MAD1L1, LAMA3, RPSA, MMP15, LITAF, TADA1, POLI, MME, FOXK1, RPS6KA2, NKX6-2, DNAJC22, CNP, OCA2, PHF1, IFT25, SEH1L, BMP7, SLC29A3, IGSF8, FNDC3B, BIK, CNTN5, SPTSSB, MFN2, CUTC, CAST, ART5, SEMA3C, PINK1, NTSR1, MEIOC, SPOCK2, WASHC3, WASHC4, CDK1, CD5, HIGD1A, EP400, ELOVL1, ADD2, SUPT5H, DIDO1, TTC39C, ARC, CITED4, ATP1B2, ACBD3, GABRA2, CCND1, CCDC62, UGP2, CCP110, UBE2I, KCNJ12, VAX2, CHRM3, PLAAT5, GATA3, CABYR, GABBR1, COL25A1, TP53I11, MTHFD2, SLC15A4, ARMH1, SCGB3A1, SPTBN1, EPHX3, PTPN5, MEGF8, HMGB2, PHRF1, ALX1, ACTR2, USP3, SLC9A1, VMP1, ZNF766, SLAMF1, TRIM26, NR3C2, ZNF331, GTSE1, ITM2C, PLK3, GRIK2, RASA1, SAXO6, TRAF3IP2, OTX1, CLSPN, JAGN1, MEOX2, ZSCAN18, APBB1, ZNF512B, GTF2IRD1, GFI1, AP3S1, PPFIA2, INTS1, AIG1, IQSEC1, CDKN2C, TBC1D15, OCEL1, QTGAL, TNF, RASA3, HLA-E, SLITRK3, ZSCAN22, ARL1, ECE1, CIRBP, CDKN1C, FAM117A, MANBAL, TMEM51, TRIM41, ADGRL2, KAZN, MEN1, ANKMY1, CYP26A1, CARHSP1, CEP97, ATP6V0A4, SMAD6, AURKA, SRSF7, UBXN11, DBP, SYNGAP1, MEGF9, PPP2R5B, ATXN7L3B, SETD1B, FEZ2, SLC8B1, NUB1, SH3BP5L

Column: 13148_2022_1362_MOESM1_ESM.xlsx-Table_S13_GO_TSS_hypermethyl-UCSC_RefGene_Name
Genes (68): PANK4, PRSS12, TRIM69, TPPP, GPR171, TTC39C, LRRC8C, NCAM2, FBXL7, FZD10, LCK, THAP4, MGAT4A, TTC9, ZNF512B, RIMS2, TXK, ATP10A, ANKRD44, RESF1, RASGRF2, MEIS1, ADCY5, FOXG1, PGGHG, MEIOB, TRAM1L1, ZNF285, SYT10, GPR183, TCF15, SCT, DCLK1, COQ2, LILRB1, BAALC, BCL9L, GLS2, TNFRSF25, LAMP5, GBP6, RGL3, TMEM171, SYT15, THEMIS, CLDN7, LRFN3, ADAMTS20, SLAMF1, CXCR6, TNRC6B, LAMA3, IL5RA, CSMD1, ADAMTS1, UNC5D, FYCO1, NXPH3, ZC3HAV1, IL23A, PLK5, KCNS2, MAFA, TRIM67, KCNAB3, BACE2, PIK3CD, IL18RAP

Column: 13148_2022_1362_MOESM1_ESM.xlsx-Table_S14_GO_TSS_hypomethylated-UCSC_RefGene_Name
Genes (21): ADAM28, CSF2RB, ADGRE1, SLC17A9, MGP, FGR, KCNA2, ANGPTL1, P2RX7, SIRPD, HFE, PATJ, PRKCA, ITGA1, CD300LB, TNFRSF9, CATSPERB, ARHGAP32, PAM, DMBT1, DOCK7
